Gene lists read by software from the paper's tables and supplementary files (Rummagene). Names were converted to human gene symbols, whatever the organism studied; row order is not kept.

Genes (1399): AAAS, AAGAB, AAMP, AARS1, ABCF3, ABI1, ABLIM1, ACACA, ACAD10, ACAD11, ACADVL, ACAP3, ACER1, ACLY, ACTB, ACTG1, ACTL6A, ACTN4, ACTR1A, ACTR1B, ACVR1B, ADAMTS10, ADAMTS4, ADAR, ADD1, ADGRA3, ADGRG1, ADGRL1, ADGRL2, ADRM1, AHNAK, AKIRIN1, AKT1, AKT1S1, AKT2, AKT3, ALDH3A2, ALDOA, ALG6, ALOXE3, AMMECR1L, AMOTL1, ANAPC16, ANGPTL6, ANK2, ANK3, ANKRD13A, ANKRD27, ANKRD52, ANKZF1, ANXA2, ANXA4, ANXA6, ANXA7, AOC3, AP1B1, AP1G2, AP1M2, AP2M1, AP2S1, AP3B1, APEX1, APH1A, APPL1, AQP5, AREG, ARF3, ARF6, ARFGAP2, ARHGAP10, ARHGDIA, ARHGEF1, ARHGEF17, ARHGEF2, ARID1B, ARID5B, ARIH2, ARL15, ARL2, ARL6IP1, ARL8B, ARMC6, ARMH3, ARPC1B, ARRDC3, ASB1, ASCC2, ASPRV1, ATF3, ATF7, ATG101, ATG2A, ATN1, ATP13A1, ATP1A1, ATP2A2, ATP2C1, ATP5PO, ATP6V0A1, ATP6V1E1, ATR, ATRAID, ATXN7, ATXN7L3, AXIN1, AXL, AZIN1, B2M, B4GALT2, BACC1, BACE1, BAD, BAG3, BAP1, BCKDK, BECN1, BICRA, BLMH, BLOC1S2, BLTP2, BLVRB, BMP2K, BMS1, BNIP3L, BOD1, BOK, BOP1, BRAF, BRD9, BROX, BSDC1, BSG, BTBD10, BTBD2, BTF3, BTN2A2, C11orf68, C14orf119, C1R, C1S, CACUL1, CALCOCO1, CALCOCO2, CALM3, CALU, CANX, CAP1, CAPN1, CAPN2, CAPN7, CAPNS1, CAPNS2, CAPRIN1, CASKIN2, CASP3, CASZ1, CAV1, CAVIN1, CBLC, CBX1, CC2D1A, CCAR1, CCAR2, CCDC124, CCL22, CCL27, CCNC, CCND3, CCNG1, CCNI, CCNL2, CCT4, CCT6A, CCT7, CCT8, CD14, CD2AP, CD44, CD68, CD74, CD81, CD9, CDC123, CDC42BPB, CDC5L, CDH1, CDIPT, CDK13, CDKN1B, CEBPB, CEMP1, CENPB, CENPT, CERS6, CES2, CFAP20, CFAP36, CFAP57, CHD2, CHD3, CHD8, CHERP, CHRNB1, CHTOP, CIC, CIDEB, CINP, CIRBP, CISH, CIZ1, CLASP1, CLIC4, CLIP1, CLMP, CLPP, CLTA, CMPK1, CMTM4, CMTM6, CNBP, CNKSR3, CNOT12, CNP, COG6, COG7, COL17A1, COL1A2, COL3A1, COL7A1, COLGALT1, COMMD7, COPE, COPS6, COPS7A, COPS7B, COPS8, COPZ1, COQ4, COQ8A, COQ9, CORO1C, COX6B1, COX6C, CPSF7, CPT1A, CPTP, CREBZF, CREG1, CRIM1, CRK, CRTC2, CS, CSDE1, CSK, CSNK1A1, CSNK1D, CSNK1G2, CSNK1G3, CSRNP1, CSTPP1, CTDSP1, CTNNA1, CTNNB1, CTNND1, CTPS1, CTSD, CTTN, CUEDC2, CUL3, CWC22, CWC27, CXXC1, CXXC5, CYB561, CYBC1, CYC1, CYCS, CYP27B1, CYP2J2, CYTH1, CYTH3, DAD1, DAG1, DAPK2, DAZAP1, DAZAP2, DBI, DCAF12, DCAF13, DCAF15, DCAF8, DCN, DCTN2, DCTN4, DDIT3, DDIT4, DDOST, DDRGK1, DDX17, DDX19A, DDX23, DDX39A, DDX41, DDX49, DDX5, DDX54, DDX56, DEAF1, DEF6, DEGS1, DEK, DERA, DGAT1, DGAT2, DGCR2, DGKA, DGKH, DHRS3, DHX29, DHX35, DHX9, DIAPH1, DICER1, DIS3L2, DLG1, DLST, DLX3, DMAC2, DNAJA3, DNAJB12, DNAJB2, DNAJC17, DNAJC2, DNAJC5, DNAL4, DNM2, DOK4, DPM2, DPP9, DPY19L4, DSC1, DSG1, DSP, DSTN, DTX2, DUS1L, DUS2, DUSP1, DUSP11, DUSP22, DUSP23, DVL1, DVL3, DYM, DYNC1H1, DYNC1LI1, DYNLL1, DYNLL2, EAPP, ECH1, ECHS1, ECSIT, EDC3, EDN1, EEF1D, EEF2, EFEMP2, EFHD2, EFNA1, EFNA3, EGLN2, EGR1, EGR2, EHBP1, EHBP1L1, EI24, EIF1, EIF3D, EIF3G, EIF4A2, EIF4EBP2, EIF4G1, EIF5, EIF5A, EIF5B, EIF6, ELAVL1, ELMO3, ELOVL1, EMC3, EML2, EN1, ENSA, EPB41L1, EPC1, EPHB3, EPHX1, EPN1, EPS8, EPS8L2, ERBB2, ERBIN, ERCC1, ERF, ERGIC1, ERGIC3, ERLEC1, ERRFI1, ESCO1, ESRP1, ETF1, ETFB, ETNK2, ETV3, EVPL, EWSR1, EXOC6B, EXOSC10, EXOSC7, EXOSC9, F11R, FAF2, FAM117A, FAM131A, FAM193A, FAM91A1, FARP1, FARS2, FARSA, FARSB, FAU, FBH1, FBN1, FBRS, FBXL12, FBXO44, FBXO46, FBXW5, FCER1A, FDPS, FKBP10, FKBP2, FKBP5, FLII, FLOT2, FMC1, FNBP4, FNDC3A, FNIP1, FOS, FOSB, FRAT2, FRMD8, FSTL1, FUBP1, FUS, FYRD1, G6PC3, GAK, GALNT11, GAPDH, GAPVD1, GARS1, GAS2L1, GATAD1, GATB, GCC1, GDI2, GFOD2, GFUS, GHITM, GIPC1, GIT1, GLOD4, GLRX3, GLT8D1, GLTP, GMPPA, GNB1, GNG11, GNG12, GOLGA2, GOLGA7, GORASP1, GORASP2, GOT1, GPATCH8, GPD1, GPI, GPS1, GPS2, GPT2, GRB7, GRK2, GRN, GRSF1, GSTP1, GTF2F2, GTF3A, GTF3C1, GTF3C2, GTF3C5, GTPBP1, GTPBP2, H1-0, H1-2, H2BC21, H3-3B, HADHB, HAS3, HAUS5, HBP1, HDGF, HDLBP, HEATR5B, HEBP1, HECA, HECTD3, HERC1, HERPUD1, HEXA, HGS, HINT1, HMBOX1, HMG20B, HMGCL, HMGCS1, HNRNPA1, HNRNPA2B1, HNRNPA3, HNRNPAB, HNRNPC, HNRNPD, HNRNPF, HNRNPH1, HNRNPH3, HNRNPK, HNRNPL, HNRNPM, HNRNPUL1, HP1BP3, HRAS, HSD11B2, HSPA5, HSPA8, HSPA9, HSPD1, HYAL2, HYPK, IARS2, ICAM1, IFFO2, IFRD2, IFT38, IKBKB, IKZF5, ILF3, IMPDH1, INPPL1, INSIG2, INTS11, INTS14, INTS3, IPO13, IPO5, IRF2BP2, IRF6, IRX3, ISG20L2, IST1, ITGA3, ITGB5, ITM2B, ITPK1, ITSN1, JAG2, JAK1, JUN, JUNB, JUP, KANSL3, KCTD11, KDELR1, KDF1, KDM1B, KDM2A, KDM6B, KEAP1, KHSRP, KIAA1191, KIF1C, KIFC2, KLC4, KLF4, KLF6, KLHDC3, KMT2A, KMT2C, KMT2D, KMT5A, KPNA2, KPNA6, KRIT1, KRT28, KRT85, KRTAP17-1, KRTAP4-6, KXD1, LAD1, LAMA3, LAMB2, LAMTOR2, LAMTOR4, LAMTOR5, LAPTM4A, LCE1C, LDB1, LDB2, LENG8, LETM1, LLGL1, LMAN2, LMBRD1, LMNA, LNX2, LONP1, LPCAT3, LRBA, LRFN4, LRRC41, LRRC42, LRRC45, LRRC8A, LSM4, LUC7L, LZTS2, MACF1, MACROH2A1, MAD2L1BP, MAGOHB, MAL2, MANBA, MAP1LC3B, MAP2K2, MAP7, MAP7D1, MAPK1, MAPK14, MAPK3, MAPK8IP3, MAPKAPK2, MAPKAPK3, MARCHF6, MARCHF9, MARCKS, MARK2, MARK4, MBD2, MBD3, MBIP, MBOAT7, MCAM, MCCC2, MCL1, MCM3, MCM7, MCRS1, MDH2, MEA1, MED13L, MED15, MED25, MEGF8, MEOX2, MEPCE, METAP1, MEX3D, MFN2, MGAT1, MGAT4B, MICALL1, MICU1, MIDEAS, MIDN, MIER2, MIGA2, MITF, MKNK2, MLF2, MLLT6, MLX, MMADHC, MMP14, MMP15, MMP2, MMP28, MOB1A, MOB2, MON1B, MOV10, MPC1, MPC2, MPDU1, MRM3, MRPL13, MRPL17, MRPL22, MRPL4, MRPL40, MRPL52, MRPL58, MRPL9, MRPS11, MRPS14, MRPS2, MRPS24, MRPS26, MRPS30, MRPS34, MRTFB, MTA2, MTCH1, MTPN, MTREX, MVB12A, MVP, MXD4, MXI1, MXRA8, MYADM, MYC, MYDGF, MYH9, MYL12A, MYL12B, MYL6, MYLK, MYO1D, NAA25, NAB2, NACA, NAGLU, NAT10, NBEAL2, NCAPH2, NCBP2AS2, NCK2, NCKAP5L, NCOA2, NCOA4, NCOA5, NDEL1, NDRG2, NDST1, NDUFA7, NDUFAB1, NDUFB10, NDUFB7, NDUFC2, NDUFS2, NDUFS7, NELFA, NENF, NEURL4, NFATC3, NFE2L1, NFIA, NFIX, NFKB1, NFKB2, NFKBIA, NGRN, NHLRC2, NHSL1, NHSL3, NIBAN2, NISCH, NLGN2, NME3, NOA1, NOB1, NOL3, NOL6, NOP10, NOTCH2, NOTCH3, NPTN, NR1D1, NR4A1, NR4A2, NRAS, NRSN2, NSD2, NSFL1C, NUBP2, NUCB1, NUCKS1, NUCLEOLIN, NUDC, NUMA1, NUP160, NUP98, ODR4, OGA, OGDH, OGFOD1, OPTN, ORMDL3, OSBPL1A, OSTF1, OTUD4, OXLD1, P2RY2, PABPN1, PACS1, PAM16, PAPOLA, PARP1, PATL1, PBXIP1, PCBP2, PCBP4, PCYT2, PDCD11, PDCD4, PDE8A, PDGFRB, PDIA3, PEA15, PEBP1, PELI1, PELP1, PER1, PER2, PERP, PES1, PFN1, PGM2, PHB1, PHC2, PHF2, PHF21A, PHRF1, PIAS4, PIGU, PIK3IP1, PIK3R1, PIK3R2, PIM1, PIM3, PINX1, PIP4K2B, PIP4P1, PITHD1, PKD1, PKM, PKP1, PKP3, PLCB3, PLEKHB2, PLEKHM2, PLIN3, PLOD1, PLSCR3, PLXND1, PMP22, PMPCA, PMPCB, PMVK, PNN, PNPLA2, PNRC1, POLDIP2, POLDIP3, POLG, POLR2J, POLR3E, PPAN, PPFIA4, PPFIBP1, PPID, PPL, PPM1G, PPM1J, PPME1, PPP1R13B, PPP1R16A, PPP1R7, PPP2CA, PPP2R1A, PPP2R5B, PPP4R3A, PRDM1, PRDX5, PRELID3B, PREX1, PRKAR1A, PRKCSH, PRKDC, PRKRIP1, PRMT2IP, PROM2, PRPF19, PRPF31, PRPF40B, PRR14, PRUNE1, PSMA6, PSMA7, PSMB1, PSMB4, PSMB6, PSMB7, PSMC4, PSMC5, PSMD4, PSMD8, PSMD9, PSMG2, PTBP1, PTDSS2, PTGES3, PTOV1, PTPRF, PUSL1, PWWP2B, PXN, QARS1, QKI, QRICH1, RAB11A, RAB11B, RAB11FIP3, RAB1B, RAB34, RAB35, RAB40C, RAB4A, RAB5A, RAB5C, RAB7A, RABGAP1, RABL6, RAC2, RACK1, RAD23B, RAD9A, RAE1, RALGAPB, RANBP10, RANBP2, RANGAP1, RAPGEF1, RAPGEFL1, RARG, RASGEF1B, RASL12, RASSF7, RBM14, RBM25, RBM27, RBM5, RCC2, RCOR3, REEP4, RELA, RELT, REPS1, REST, RHBDD2, RHBDF1, RHBDF2, RHOA, RHOD, RHOG, RHOQ, RHOT2, RIN1, RIOK3, RIPK2, RIPOR1, RMND5B, RMP64, RNASE4, RND3, RNF126, RNF181, RNF185, RNF19B, RNF20, RNF38, RNF7, RNPEPL1, RNPS1, ROBO1, RORA, RPL13A, RPL15, RPL27A, RPL30, RPL32, RPL7A, RPL8, RPLP1, RPN2, RPP38, RPS12, RPS15, RPS17, RPS21, RPS5, RRAGC, RRP8, RRS1, RSL1D1, RSRP1, RTN3, RUBCN, RUNX1, RWDD4, RXRA, RYK, S100PBP, S1PR1, SACK1G, SAFB2, SAMD8, SAP30BP, SARAF, SARNP, SARS1, SART1, SART3, SBDS, SBF1, SBSN, SCAF1, SCAF8, SCAMP3, SCEL, SCPEP1, SCRIB, SCYL1, SDCBP, SEC13, SEC23IP, SEC24B, SEC61A1, SEC63, SEL1L, SELENOF, SELENOK, SELENOP, SEM1, SEMA3F, SEMA3G, SENP1, SEPHS2, SERAC1, SERGEF, SERINC1, SERINC3, SERPING1, SETD1A, SETD5, SF1, SF3A1, SF3A2, SF3A3, SF3B1, SFPQ, SFSWAP, SGPL1, SGTA, SH2B1, SH3D19, SH3GL1, SHC1, SHISA5, SHMT2, SIAH1, SIDT2, SIGLEC1, SIK2, SIK3, SIRT6, SIRT7, SKA2, SKIC8, SKP1, SLBP, SLC12A2, SLC16A10, SLC20A2, SLC25A11, SLC25A32, SLC26A11, SLC35A1, SLC35B1, SLC35D1, SLC35H1, SLC38A2, SLC38A7, SLC39A1, SLC3A2, SLC61A1, SLC66A2, SLC7A1, SLF2, SLTM, SMAD7, SMARCA4, SMARCB1, SMARCC1, SMG7, SMIM29, SMNDC1, SMURF1, SND1, SNRNP200, SNW1, SNX3, SNX8, SOAT1, SOCS3, SON, SORBS3, SOS1, SOX13, SPAG9, SPINT1, SPINT2, SPRY1, SPSB3, SPTAN1, SPTBN2, SQOR, SQSTM1, SRC, SRCAP, SREBF2, SRF, SRI, SRP14, SRP54, SRPRA, SRRM2, SRSF2, SRSF3, SRSF5, SRSF9, SSB, SSH1, SSNA1, SSRP1, ST13, ST6GALNAC6, STAM, STARD7, STAT1, STAT3, STAT5A, STAT5B, STIM1, STK11IP, STK25, STMP1, STOML1, STT3B, STX12, STX16, STX5, STX6, SUCO, SULT2B1, SUN1, SUN2, SUPT16H, SUPT20H, SUPT5H, SUPT6H, SURF4, SUSD6, SYPL1, TACSTD2, TADA2B, TADA3, TAF10, TAGLN2, TANC2, TAX1BP1, TBC1D1, TBC1D10A, TBC1D10B, TBC1D22B, TCF3, TDG, TEF, TENT2, TENT5B, TERF2IP, TESK1, TET3, TEX264, TFAP2A, TFAP2C, TFAP4, TFEB, TFIP11, TGFBR2, TIAL1, TIMM50, TIMP2, TIMP3, TINAGL1, TIPARP, TJP1, TJP2, TLE1, TLE5, TLN1, TM9SF4, TMBIM6, TMCC1, TMED2, TMED9, TMEM109, TMEM123, TMEM125, TMEM127, TMEM131, TMEM161A, TMEM167B, TMEM250, TMEM254, TMEM259, TMEM39B, TMEM45A, TMEM54, TMEM65, TMEM79, TMEM87A, TMEM9B, TMOD1, TMPRSS2, TMT1A, TMUB2, TNFAIP3, TNFRSF14, TNFRSF18, TNFRSF1A, TNFRSF1B, TNIP1, TNRC18, TNS2, TOB1, TOB2, TOM1L2, TOMM20, TOMM22, TOMM5, TPCN1, TPD52L2, TPGS1, TPM3, TPRA1, TPRG1L, TPT1, TRADD, TRAF2, TRAF7, TRAPPC14, TREH, TRIM28, TRIM29, TRIM3, TRIM35, TRIM41, TRIM52, TSC2, TSC22D4, TSLIG2, TSLIG3B, TSPAN4, TSPAN5, TSPYL1, TSR1, TSSC4, TST, TTC5, TUBA1B, TUBB4B, TUBGCP5, TXN2, TXNIP, TYK2, U2AF2, UBA2, UBAC2, UBALD1, UBALD2, UBE2H, UBE2I, UBE2J2, UBE2O, UBE2R2, UBTF, UBXN6, UCKL1, UEVLD, ULK1, UPF1, UQCR10, UQCR11, UQCRC2, URI1, URM1, USP20, USP54, UTP4, VAMP3, VAMP8, VASN, VASP, VAV3, VCP, VDAC3, VGLL3, VGLL4, VIRMA, VMP1, VPS25, VPS26B, VPS36, VPS37B, VPS37C, VPS39, VPS4A, VPS4B, VSIG8, VTI1B, WASF2, WASHC4, WBP2, WDR26, WDR47, WDR82, WDR83OS, WDTC1, WIZ, WNK1, XPO1, XPO7, XRCC6, YIPF3, YME1L1, YRDC, YWHAB, YWHAE, YWHAG, YWHAH, YWHAZ, ZBTB16, ZBTB2, ZBTB4, ZBTB45, ZC3H11A, ZCCHC9, ZDHHC3, ZDHHC8, ZEB1, ZER1, ZFAND3, ZFP36, ZFP36L1, ZFP36L2, ZFYVE21, ZMIZ1, ZNF106, ZNF12, ZNF143, ZNF207, ZNF282, ZNF335, ZNF395, ZNF451, ZNF579, ZNF598, ZNF639, ZNF692, ZNF703, ZNF750, ZNF766, ZNFX1, ZNHIT2, ZRANB1, ZRANB2, ZSWIM8, ZYX
Column: 41467_2020_20087_MOESM11_ESM.xlsx-Supplementary_Data_8B-MohammadiVg_SKINNS
Caption: S-LDSC. We determined that the non-coding annotations retained the bulk of the overall signals (**8**)  Supplementary Dataset 8

Genes (1400): AAMP, ABI1, ABL1, ABT1, ABTB2, ACACA, ACAP3, ACE, ACER1, ACIN1, ACKR1, ACLY, ACTB, ACTG1, ACTG2, ACTN1, ACTN4, ACTR1A, ACVR1B, ADAR, ADD1, ADGRG1, ADGRL1, ADIPOR1, ADIRF, ADORA1, ADPRS, ADRM1, AEBP2, AGRN, AHNAK, AHR, AK1, AKIRIN2, AKT1, AKT1S1, AKT2, ALDOC, ALKBH4, ALKBH7, ALOXE3, AMBRA1, AMDHD2, AMPD2, AMY2B, AMZ2, ANAPC16, ANAPC5, ANK2, ANKRD11, ANKRD13D, ANKRD52, ANKZF1, ANO10, ANO6, ANXA2, ANXA4, AP1B1, AP1M2, AP2M1, AP3B1, AP3D1, AP3M1, APEX1, APH1A, APLP2, APPL2, ARAP3, ARCN1, ARF3, ARF6, ARFGAP2, ARHGAP1, ARHGDIA, ARHGEF18, ARID1A, ARIH1, ARIH2, ARL1, ARL2, ARL6IP1, ARL6IP4, ASAP3, ASCC2, ASH1L, ASPRV1, ATAD3A, ATF3, ATF7, ATG101, ATG2A, ATG4D, ATG9A, ATN1, ATP1A1, ATP2B4, ATP5F1B, ATP6V1B2, ATP6V1E1, ATXN1L, ATXN2L, ATXN7L3, ATXN7L3B, AUP1, AURKB, AXIN1, AZGP1, B2M, B3GALT6, BAD, BAP1, BAZ1A, BCKDK, BCL9L, BHLHE40, BLMH, BLOC1S3, BLTP2, BLVRB, BNIP3L, BNIPL, BRD1, BRD3, BRD7, BRMS1, BSDC1, BSG, BTAF1, BTBD2, BTBD3, BTBD6, BTF3, BTG1, BUD31, C11orf68, C1R, C1S, C1orf167, C1orf198, C5orf15, CA9, CACNB3, CACTIN, CALCOCO1, CALM3, CALU, CANX, CAP1, CAPN1, CAPNS1, CAPNS2, CAPZB, CARD19, CASKIN2, CASP4, CASZ1, CAV1, CAVIN1, CBFB, CBX4, CC2D1A, CCAR1, CCAR2, CCDC107, CCDC124, CCDC149, CCDC159, CCDC6, CCDC61, CCNI, CCNL2, CCS, CCT3, CCT6A, CCT7, CD164, CD1A, CD248, CD34, CD44, CD74, CD81, CD9, CDC42BPB, CDC50A, CDH1, CDK2, CDK2AP1, CDKN1B, CDR2L, CDV3, CENPB, CENPT, CEP350, CFAP20, CFAP36, CHD2, CHD3, CHD4, CHERP, CHID1, CHMP4A, CHP1, CHTOP, CIC, CIDEB, CIITA, CIMAP1B, CIRBP, CITED2, CIZ1, CLASP1, CLDN5, CLIP1, CLNS1A, CLSTN1, CLTA, CLUH, CMTR1, CNBP, CNN1, CNOT12, CNOT9, CNP, CNPPD1, CNPY2, COASY, COBL, COG7, COL12A1, COL17A1, COL1A2, COL3A1, COL6A3, COL7A1, COLGALT1, COMMD1, COMMD3, COPE, COPS5, COPS7A, COPZ1, CORO7, COX4I1, COX6B1, COX6C, COX7A2L, CREG1, CRTC1, CRY2, CRYAB, CSDE1, CSK, CSNK1D, CSNK1E, CSNK2A1, CSRNP1, CSRP1, CSTF1, CSTPP1, CTCF, CTDSP1, CTNNA1, CTNNB1, CTNND1, CTSD, CTTN, CUL3, CUL4A, CXCR5, CXXC1, CXXC5, CYB561, CYBC1, CYCS, CYTH1, DAB2, DAB2IP, DAD1, DAG1, DAP3, DAPK3, DAZAP1, DAZAP2, DBN1, DCAF1, DCAF10, DCAF8, DCK, DCN, DCP1B, DCTN4, DDB1, DDIT3, DDIT4, DDOST, DDRGK1, DDX17, DDX19A, DDX23, DDX24, DDX27, DDX28, DDX39B, DDX5, DDX54, DDX56, DEAF1, DEDD, DEF8, DEGS1, DEK, DENND5A, DGAT2, DGCR2, DGKA, DGUOK, DHRS3, DHRS7, DHX38, DKK1, DLC1, DLGAP4, DLST, DLX3, DMKN, DMXL1, DNAJB12, DNAJC17, DNM2, DOHH, DOK4, DPY19L4, DPYSL2, DR1, DSC1, DSG1, DSP, DSTN, DUS1L, DUSP1, DUSP23, DUSP7, DVL1, DYNC1H1, DYNC1LI1, DYNLL1, ECD, ECE1, ECH1, ECHS1, EDC3, EDC4, EEF1D, EEF2, EFHD2, EFNA1, EFNA3, EGLN2, EGR1, EHBP1L1, EHD1, EHD2, EI24, EIF1, EIF2AK1, EIF2AK3, EIF2S1, EIF3D, EIF3G, EIF4A1, EIF4A2, EIF4ENIF1, EIF4G1, EIF4G2, EIF5A, EIF5B, EIPR1, ELMOD1, ELN, ELOF1, EMC10, EMC3, EMC4, EMP1, ENO2, EP400, EPAS1, EPHA2, EPHB3, EPHB4, EPHB6, EPN1, EPN2, EPS15L1, EPS8L1, EPS8L2, ERBB3, ERGIC3, ERP29, ERRFI1, ESAM, ESD, ESRP1, ESYT1, EVPL, EWSR1, EXOSC10, EXOSC3, EXTL3, EZH1, FAM120A, FAM162A, FAM193A, FAM32A, FANCA, FARP1, FARSA, FBN1, FBRS, FBXL6, FBXL7, FBXO31, FBXO46, FCER1G, FCHO1, FCHSD2, FDFT1, FDPS, FDX2, FEM1B, FERMT3, FGFR3, FJX1, FKBP10, FKBP2, FKBP5, FKBP9, FLG2, FLII, FLOT2, FNDC3A, FOS, FOSB, FRMD8, FSCN1, FSTL1, FUBP3, FUS, FZR1, G3BP2, GADD45B, GAK, GALNT1, GAPDH, GAREM1, GAS2L1, GATA3, GATAD2A, GBA2, GBF1, GBP1, GCC1, GDI2, GET4, GFOD2, GFUS, GHITM, GIMAP1, GINM1, GIPC1, GJB3, GJB5, GLOD4, GLTP, GNB1, GNB2, GNB4, GNG11, GNG12, GOLPH3, GORASP1, GORASP2, GPATCH8, GPBP1L1, GPD1, GPI, GPR107, GPS1, GPT2, GRHPR, GRK2, GRN, GRPEL1, GRSF1, GSTO1, GSTP1, GTF2F2, GTF3C2, GTF3C5, GTPBP1, GTPBP2, GTPBP4, GUCD1, GUK1, H1-0, H2AJ, H2BC21, H3-3B, HADHA, HADHB, HAS3, HAUS5, HAX1, HDGF, HDGFL2, HDLBP, HEBP1, HECTD3, HECTD4, HERC2, HEXB, HGH1, HGS, HGSNAT, HIF1A, HINT1, HIPK1, HK1, HMG20B, HMGB1, HMGB2, HMGCR, HMGCS1, HNRNPA1, HNRNPA2B1, HNRNPA3, HNRNPAB, HNRNPF, HNRNPH1, HNRNPH3, HNRNPK, HNRNPL, HNRNPM, HNRNPUL1, HOOK3, HP1BP3, HRH1, HSD11B2, HSF1, HSP90AB1, HSP90B1, HSPA5, HSPA8, HSPA9, HSPB2, HSPD1, HYPK, IARS2, ID3, IER2, IFFO2, IFNGR1, IFNGR2, IFT57, IGSF8, IKZF5, ILF3, ILRUN, IMP3, IMP4, INPP5A, INPPL1, INSIG2, INTS11, INTS14, IPO5, IRF2BP2, IRF2BPL, IRF3, IST1, ISYNA1, ITGB4, ITM2B, ITPRID2, ITPRIP, JAG2, JAK1, JAM2, JARID2, JMJD1C, JOSD2, JPT2, JUN, JUNB, JUND, JUP, KANSL3, KARS1, KAT2A, KCTD15, KDELR1, KDM2A, KDM4B, KHSRP, KIAA0319L, KIF1C, KIT, KLC4, KLF13, KLF4, KLF6, KLF9, KLHDC3, KLHL21, KLHL9, KMT2A, KMT2B, KMT2C, KMT2E, KMT5A, KPNA1, KPRP, KRT85, KTN1, KXD1, LAD1, LAMB2, LAMTOR2, LAMTOR4, LAPTM4A, LARP1, LASP1, LCAT, LCE1C, LDB1, LDLRAD3, LENG8, LETM1, LGALS1, LGALS3, LIMA1, LMAN2, LMBRD1, LMNA, LMO4, LONP1, LOXL1, LRCH4, LRFN4, LRIG1, LRIG3, LRRC41, LRRC47, LRRC8A, LTBP3, LUC7L2, LZTR1, LZTS2, MACROH2A1, MAF1, MAFB, MAFK, MAGI1, MAL2, MAP1LC3B, MAP2K2, MAP2K7, MAP3K14, MAP3K3, MAP7D1, MAPK1, MAPK8IP3, MAPKAPK2, MARCHF3, MARK2, MAST4, MAT2A, MBD1, MBD3, MBNL1, MCL1, MCM5, MCM7, MCRS1, MDFI, MDH2, MDM2, MEA1, MED13L, MED15, MEF2D, MEGF8, MEIS1, METAP1, MEX3D, MFAP1, MFAP4, MFF, MFN2, MGA, MIDN, MITF, MKNK1, MKNK2, MLF2, MLLT10, MLLT6, MMP14, MMP2, MMP24OS, MMP28, MNT, MOAP1, MOB1A, MOB2, MORC3, MORN2, MOV10, MPHOSPH8, MRM2, MROH1, MRPL12, MRPL20, MRPL38, MRPL52, MRPL55, MRPL58, MRPS11, MRPS16, MRPS17, MRPS2, MRPS24, MRPS26, MRPS31, MRPS34, MTA1, MTCH1, MTCL2, MTDH, MTPAP, MYBBP1A, MYC, MYCBP2, MYH9, MYL12A, MYL6, MYO1D, NAA50, NAB2, NACA, NACC1, NAPA, NAT10, NAT9, NBEAL2, NBR1, NCAPH2, NCKIPSD, NCOA2, NCOA5, NCOA6, NCOR2, NDEL1, NDRG2, NDUFA7, NDUFA8, NDUFAB1, NDUFB1, NDUFB10, NDUFB7, NDUFB9, NDUFS2, NDUFS7, NDUFV2, NECAP2, NECTIN4, NENF, NEURL4, NFE2L1, NFIC, NFIX, NFKB1, NFKB2, NFKBIA, NHLRC2, NHSL1, NHSL3, NIBAN2, NIFK, NIPAL4, NISCH, NMD3, NME3, NOA1, NOB1, NOL3, NOP10, NOP14, NOP16, NOPCHAP1, NOTCH2, NOTCH3, NPTN, NR1D1, NR4A1, NRARP, NSF, NSFL1C, NSMCE1, NUBP2, NUBPL, NUCB1, NUCLEOLIN, NUDC, NUDT16, NUDT22, NUMA1, NVL, OGA, OGDH, OLA1, OS9, OSBP, OTUD1, PABPN1, PACS2, PALLD, PALMD, PAM16, PAN2, PATL1, PBX1, PBXIP1, PCBP1, PCYT2, PDCD4, PDCD6IP, PDF, PDGFRA, PDGFRB, PDIA3, PDZK1IP1, PEMT, PER1, PER2, PERP, PES1, PEX16, PEX19, PEX2, PEX26, PFN1, PGLS, PHC2, PHF13, PHLPP1, PHRF1, PI4KB, PIAS3, PIGO, PIGT, PIK3IP1, PIK3R1, PIM1, PIP4P1, PIP5K1A, PITHD1, PKD1, PKM, PKN1, PKP1, PKP3, PLCG1, PLD3, PLEC, PLEKHM2, PLIN1, PLIN3, PLK3, PLOD1, PLSCR3, PLXNB1, PMP22, PMPCB, PNN, PNPLA2, PNRC1, POLDIP2, POLDIP3, POLR2A, POLR2H, POP4, POP7, PPIA, PPL, PPM1G, PPME1, PPP1CC, PPP1R10, PPP1R1B, PPP2CA, PPP2R1A, PPP2R5B, PPP2R5C, PPP4R3A, PPRC1, PRDX6, PREB, PRKCSH, PRMT5, PRNP, PROM2, PRPF19, PRPF38B, PRPF40B, PRPF6, PRR14, PSEN1, PSMA4, PSMA6, PSMA7, PSMB1, PSMB4, PSMB5, PSMB6, PSMB7, PSMC3, PSMC4, PSMC5, PSMD14, PSMD2, PSMD3, PSMD4, PSMD8, PSME3IP1, PSMF1, PTBP1, PTDSS2, PTGES2, PTGES3, PTK2, PTK7, PTOV1, PTPN13, PTPRZ1, PUM1, PUSL1, PXN, QARS1, QTRT1, R3HDM2, RAB11A, RAB11B, RAB1B, RAB34, RAB3D, RAB3GAP1, RAB40C, RAB4A, RAB4B, RAB5C, RAB7A, RABAC1, RABGGTA, RACK1, RAD23A, RAD23B, RAD9A, RAE1, RAF1, RAMP2, RANGAP1, RAPGEFL1, RARG, RASSF1, RASSF7, RBFOX2, RBM15B, RBM5, RC3H1, RCC2, RCOR1, RDH11, RDH14, REEP4, RELA, RERGL, RFC2, RFNG, RFX1, RFXANK, RHBDF2, RHOA, RHOD, RHOG, RHOT1, RHOT2, RIC8A, RIN1, RIOK3, RNASE4, RNF123, RNF13, RNF181, RNF187, RNF220, RNF25, RNF38, RNF40, RNF7, RNPEPL1, RORA, RPL13A, RPL15, RPL21, RPL27A, RPL30, RPL32, RPL37A, RPL7A, RPLP0, RPN1, RPN2, RPS12, RPS15, RPS16, RPS17, RPS20, RPS21, RPS24, RPS25, RPS5, RPS6KB2, RRAGC, RRAS, RRS1, RSF1, RSL1D1, RSRP1, RTCB, RTKN, RTN3, RUNX1, RXRA, SACK1G, SACK1H, SAFB2, SAMD4B, SAP30BP, SARNP, SARS1, SART1, SBDS, SBNO2, SBSN, SCAF8, SCAMP3, SCAMP4, SCAP, SCARF2, SCEL, SCFD1, SCRIB, SCYL1, SDF4, SDHB, SEC61A1, SELENON, SELENOP, SEM1, SEMA3F, SEMA3G, SERINC1, SERINC3, SERPING1, SERPINH1, SETD5, SF1, SF3B1, SF3B2, SF3B6, SFPQ, SFSWAP, SGTA, SH2B1, SH3BP5L, SH3GL1, SH3GLB1, SHARPIN, SHC1, SHISA5, SHMT2, SIDT2, SIRT2, SIRT3, SKI, SKP1, SLC12A4, SLC25A1, SLC25A11, SLC25A28, SLC27A4, SLC2A4RG, SLC30A1, SLC37A4, SLC38A2, SLC39A1, SLC3A2, SLC61A1, SLC71A2, SLIRP, SLTM, SMARCA2, SMARCA4, SMG1, SMIM29, SMIM3, SMURF1, SMYD5, SNAP47, SNAPIN, SND1, SNF8, SNORC, SNRK, SNRNP200, SNRNP70, SNRPA, SNRPA1, SNRPD3, SNX3, SNX33, SOCS3, SORBS3, SPAG7, SPARC, SPCS1, SPIN1, SPINT1, SPINT2, SPRED2, SPRY1, SPSB3, SPTAN1, SPTBN2, SQOR, SQSTM1, SRC, SREBF2, SRF, SRM, SRP14, SRP68, SRPRA, SRRM2, SRRT, SRSF2, SRSF3, SRSF5, SRSF6, SRSF9, SSH3, SSRP1, SSU72, ST13, STARD7, STAT1, STAT3, STAT5A, STAU1, STAU2, STIM1, STIP1, STK40, STOM, STRN4, STX3, STX5, STXBP3, SULT2B1, SUMO3, SUN1, SUN2, SUPT16H, SUPT6H, SUSD6, SYNE2, SYNGR2, SYVN1, SZRD1, TAB2, TACSTD2, TAF4, TAGLN2, TAMALIN, TAOK2, TARS2, TBC1D1, TBC1D10A, TBC1D10B, TBC1D17, TCF7L2, TCIRG1, TEAD3, TEAD4, TENM2, TENT5B, TESK1, TEX2, TEX264, TFAP2C, TFG, TFIP11, TGFBR1, TGFBR2, TGIF1, TGM1, THRA, TIAL1, TIPARP, TJAP1, TLE1, TLE5, TLN1, TMBIM1, TMBIM6, TMCO1, TMED2, TMED9, TMEM101, TMEM109, TMEM120A, TMEM125, TMEM127, TMEM131L, TMEM160, TMEM161A, TMEM184B, TMEM214, TMEM250, TMEM259, TMEM39A, TMEM43, TMEM45A, TMEM54, TMEM9B, TMSB10, TNFAIP3, TNFRSF14, TNFRSF1A, TNFRSF25, TNFSF12, TNIP1, TNK2, TNS1, TOB1, TOB2, TOLLIP, TOM1, TOM1L2, TOMM20, TOMM22, TOP2B, TP63, TPCN1, TPD52L2, TPM3, TPPP3, TPRA1, TPT1, TRADD, TRAF3IP2, TRAF7, TRAFD1, TREH, TRIM11, TRIM28, TRIM29, TRIM41, TRMU, TRNAU1AP, TRPS1, TSC2, TSC22D4, TSSC4, TST, TUBA1B, TUBA4A, TUBB6, TUT1, TWF1, TWF2, TXN2, TXNIP, TXNL1, U2AF2, UAP1L1, UBA2, UBAC2, UBALD2, UBE2J2, UBE2K, UBE2M, UBE2O, UBE2R2, UBE4A, UBL3, UBN2, UBTF, UBXN4, UFL1, UGP2, UHRF2, ULK1, UNC119, UNK, UPF1, UPF2, UQCR11, UQCRC2, URM1, USB1, USP19, USP20, USP21, USP7, UTP4, UTRN, VAMP3, VAMP8, VASP, VCF1, VCP, VDAC3, VGLL4, VIM, VMP1, VPS25, VPS26B, VPS37B, VPS39, VPS4B, VPS51, VWA1, WAPL, WASF2, WBP2, WDR74, WDR83OS, WIPF1, WIZ, WNK1, XAB2, XBP1, XPO7, XRCC6, YDJC, YIPF2, YIPF3, YKT6, YWHAB, YWHAE, YWHAG, YWHAZ, YY1, YY1AP1, ZACN, ZBTB4, ZBTB7A, ZC3H11A, ZC3H18, ZC3H7A, ZDHHC12, ZDHHC5, ZFAND3, ZFAND5, ZFP36, ZFP36L1, ZFP36L2, ZFR, ZFYVE21, ZMIZ1, ZNF134, ZNF143, ZNF207, ZNF251, ZNF282, ZNF358, ZNF395, ZNF598, ZNF609, ZNF691, ZNF703, ZNF750, ZNF766, ZPR1, ZRANB1, ZSCAN25, ZSWIM8
Column: 41467_2020_20087_MOESM11_ESM.xlsx-Supplementary_Data_8B-MohammadiVg_SKINS
Caption: S-LDSC. We determined that the non-coding annotations retained the bulk of the overall signals (**8**)  Supplementary Dataset 8

Paper: PMC7721881 (part 76 of 81)
